Paper: PMC11983561
Gene lists read by software from the paper's tables and supplementary files (Rummagene). Names were converted to human gene symbols, whatever the organism studied; row order is not kept.

Column: fphar-16-1526107.nxml-TABLE_1-Gene
Genes (5): TP53 SOX9 MMP9 MMP13 MMP3
